Paper: PMC6436731
Gene lists read by software from the paper's tables and supplementary files (Rummagene). Names were converted to human gene symbols, whatever the organism studied; row order is not kept.

Column: ETLS-3-19.nxml--Gene_involved
Caption: type potentially making another worse [14]. Treatment strategies are illustrated in Figure 1 and **Table 1**  CMS treatment recommendations stratified by type, including key references and total number of primary reports evaluatedAGRNALG14ALG2CHATCHRNA1CHRNB1CHRNDCHRNECOL13A1COLQDOK7DPAGT1GFPT1GMPPBLAMB2LRP4MUSKMYO9APLEC1PREPLRAPSNSCN4ASLC18A3SLC25A1SLC5A7SNAP25BSYT2UNC13AVAMP1
Genes (28): CHRNB1 PREPL DPAGT1 COL13A1 DOK7 SCN4A SLC18A3 MUSK LAMB2 CHRNA1 GMPPB COLQ GFPT1 SLC25A1 SYT2 CHRNE ALG14 ALG2 RAPSN LRP4 SLC5A7 PLEC VAMP1 UNC13A CHAT CHRND AGRN MYO9A
